Paper: PMC12434087
Gene lists read by software from the paper's tables and supplementary files (Rummagene). Names were converted to human gene symbols, whatever the organism studied; row order is not kept.

Column: fmed-12-1629621.nxml-Table_1-Biomarker
Genes (5): GNAS, HMGA2, ID2, SF3B1, USP8
